Source: Rummagene, which extracts columns of genes from supplementary tables. Genes are given as human symbols even where the study used another organism, and not in the table's order.

Genes (316): AARD ABRA ADCK5 ADCY8 AGO2 ANGPT1 ANKRD46 ANXA13 ARC ARHGAP39 ASAP1 ATAD2 ATP6V0D2 ATP6V1C1 AZIN1 BAALC BOP1 C8orf33 C8orf76 C8orf82 CA1 CA13 CA2 CA3 CALB1 CATSPERQ CCDC166 CCN4 CCNE2 CDH17 CFAP418 CHMP4C CHRAC1 CIBAR1 CNBD1 CNGB3 COL14A1 COL22A1 COLEC10 COMMD5 COX6C CPNE3 CPQ CPSF1 CRISPLD1 CSMD3 CTHRC1 CYC1 CYP11B1 CYP11B2 CYRIB DCAF13 DCAF4L2 DCSTAMP DECR1 DENND3 DEPTOR DERL1 DGAT1 DNAAF11 DPY19L4 DPYS DSCC1 E2F5 EBAG9 EEF1D EFR3A EIF3E EIF3H ELOC EMC2 ENPP2 ENY2 EPPK1 ESRP1 EXOSC4 EXT1 EYA1 FABP12 FABP4 FABP5 FABP9 FAM135B FAM91A1 FBXL6 FBXO32 FBXO43 FER1L6 FOXH1 FSBP FZD6 GDAP1 GDF6 GEM GFUS GLI4 GML GPAA1 GPIHBP1 GPR20 GPT GRHL2 GRINA GSDMC GSDMD HAS2 HEY1 HHLA1 HNF4G HSF1 IL7 IMPA1 INTS8 JPH1 JRK KCNB2 KCNK9 KCNQ3 KCNS2 KCNV1 KHDRBS3 KIFC2 KLF10 KLHL38 LACTB2 LAPTM4B LRATD2 LRP12 LRRC14 LRRC24 LRRC69 LRRCC1 LY6D LY6E LY6H LY6K LY96 LYNX1 LYPD2 MAF1 MAFA MAL2 MAPK15 MATN2 MED30 MMP16 MROH1 MROH5 MROH6 MRPL13 MRPS28 MSC MTBP MTDH MTSS1 MYC NBN NCALD NCOA2 NDRG1 NDUFAF6 NDUFB9 NECAB1 NIPAL2 NRBP2 NSMCE2 NTAQ1 NUDCD1 OC90 ODF1 OPLAH OSGIN2 OSR2 OTUD6B OXR1 PABPC1 PAG1 PARP10 PDP1 PEX2 PHF20L1 PI15 PIP4P2 PKHD1L1 PKIA PLEC PLEKHF2 PMP2 POLR2K POP1 POU5F1B PPP1R16A PRDM14 PSCA PSKH2 PTDSS1 PTK2 PTP4A3 PUF60 PYCR3 RAD21 RAD54B RALYL RBIS RBM12B RDH10 RECQL4 RGS22 RHPN1 RIDA RIMS2 RIPK2 RMDN1 RNF139 RNF19A RPL30 RPL7 RPL8 RRM2B RSPO2 RUNX1T1 SACK1A SACK1H SAMD12 SBSPON SCRIB SCRT1 SDC2 SHARPIN SLA SLC10A5 SLC25A32 SLC26A7 SLC30A8 SLC33A2 SLC39A4 SLC45A4 SLC52A2 SLC7A13 SLCO5A1 SLURP1 SNTB1 SNX16 SNX31 SPAG1 SPATC1 SQLE ST3GAL1 STAU2 STK3 STMN2 SULF1 SYBU TAF2 TATDN1 TBC1D31 TERF1 TG THEM6 TIGD5 TMEM64 TMEM65 TMEM67 TMEM70 TMEM71 TMEM74 TNFRSF11B TONSL TOP1MT TP53INP1 TPD52 TRAM1 TRAPPC9 TRHR TRIB1 TRIQK TRPA1 TRPS1 TSNARE1 TSPYL5 TYW2 UBE2W UBR5 UQCRB UTP23 VIRMA VPS13B VPS28 WASHC5 WDR97 WWP1 XKR9 YWHAZ ZBTB10 ZC2HC1A ZC3H3 ZFAND1 ZFAT ZFHX4 ZFP41 ZFPM2 ZFTRAF1 ZHX1 ZHX2 ZNF16 ZNF250 ZNF251 ZNF34 ZNF517 ZNF572 ZNF623 ZNF696 ZNF7 ZNF704 ZNF706 ZNF707
Column: ncomms15770-s2.xlsx-KIRC_mean_chr8_GISTIC_CN_by_gen-Supplementary_Data_1_TCGA_KIRC_mean_CN_near_MYC
Caption: Supplementary Data 1Average DNA copy number of genes within the MCR of amplification on chr8

Paper: PMC5472759
